Gene lists read by software from the paper's tables and supplementary files (Rummagene). Names were converted to human gene symbols, whatever the organism studied; row order is not kept.

Genes (5): WBP1L, NT5C2, ARL3, ATP2B1, BORCS7
Column: v1.xml-Table_2-NearestGene

Genes (14): ARL3, SLC68A1, AS3MT, CNNM2, SFXN2, ACTR1A, NT5C2, BORCS7, WBP1L, NCR3LG1, CYP17A1, KCNJ11, ATP2B1, SUFU
Column: v1.xml-Table_3-Gene

Paper: PMC5704911
